Paper: PMC12485654
Source: Rummagene, which extracts columns of genes from supplementary tables. Genes are given as human symbols even where the study used another organism, and not in the table's order.

Column: CAS-116-2774-s001.pdf-0-sample
Genes (5): NF2, NF1, RNF103, YTHDF1, YTHDF2
